Gene lists read by software from the paper's tables and supplementary files (Rummagene). Names were converted to human gene symbols, whatever the organism studied; row order is not kept.

Genes (1848): AADACL4, AAGAB, AARD, ABCC11, ABCC4, ABCC6, ABHD16B, ABHD3, ABI1, ACAD8, ACAD9, ACER1, ACHE, ACKR1, ACOT11, ACOT2, ACOT6, ACP5, ACSL5, ACSM2A, ACTA2, ACTMAP, ACTN1, ACTR3, ACTR3B, ADA2, ADAD2, ADAM9, ADAMTS15, ADAMTS17, ADAMTS19, ADAMTSL1, ADAP1, ADAT2, ADGRE2, ADGRF5, ADGRG5, ADH5, ADISSP, AEBP2, AFMID, AGMAT, AGR2, AKR1B1, AKR1C3, AKR1C4, AKR1C8, ALDH1A2, ALDH3A1, ALDH8A1, ALG11, ALG13, ALG14, ALOX5AP, ALPG, ALPI, ALS2, ALX1, AMBN, AMBP, AMD1, AMHR2, AMN1, AMOTL2, AMPD3, AMY2A, ANAPC2, ANAPC5, ANGEL2, ANGPTL8, ANK1, ANK2, ANKRD12, ANKRD30BL, ANKRD36B, ANKRD7, ANXA10, AOC2, AP4M1, APH1B, API5, APOA1, APOC2, APOH, APOL5, AQP1, AQP12B, AQP4, AQP9, ARHGAP11A, ARHGAP12, ARHGAP20, ARHGAP8, ARHGEF38, ARL14EPL, ARPC2, ART3, ASAH1, ASCC3, ASGR2, ATF3, ATF7IP2, ATP1A2, ATP1B3, ATP2C1, ATP5MF, ATP6AP1, ATP6V1F, ATP6V1G1, ATP6V1G3, ATRIP, AUNIP, AXDND1, AXL, AZU1, B3GALNT1, B3GALT1, B3GNT3, B4GALNT2, BACC1, BAG4, BANF2, BCAP31, BCAS2, BCAS4, BCL2L13, BCL2L14, BECN2, BEX5, BLVRA, BLZF1, BPIFB6, BPIFC, BRDT, BRICD5, BRWD1, BTN3A2, BUB1, C10orf62, C11orf65, C11orf98, C12orf43, C12orf57, C12orf71, C15orf40, C16orf90, C18orf54, C19orf38, C1QL3, C1QTNF2, C1QTNF6, C1orf226, C1orf50, C21orf58, C3, C6orf52, C6orf89, C8A, C8B, C8orf48, C9orf152, C9orf85, CA2, CAAP1, CABLES1, CACNG5, CACUL1, CADM2, CADPS, CALM2, CAMKK2, CAP2, CAPZA3, CARD19, CARD8, CASP4, CASS4, CAST, CASZ1, CAV1, CBFA2T3, CBY2, CCDC107, CCDC191, CCDC59, CCDC7, CCDC78, CCL23, CCL4, CCM2, CCN4, CCN5, CCNH, CCNL1, CCR1, CCT2, CCT7, CCT8, CD2, CD24, CD2AP, CD300LD, CD37, CD46, CD59, CD63, CD86, CDA, CDH15, CDH17, CDH23, CDHR3, CDIN1, CDK11B, CDK18, CDKN2A, CDKN2D, CDRT15, CDX1, CDYL, CEACAM20, CEACAM5, CENPH, CENPK, CENPM, CENPP, CENPU, CEP120, CEP164, CEP20, CEPT1, CER1, CERS1, CERT1, CES1, CES5A, CFAP418, CFAP61, CFI, CGB2, CGN, CGRRF1, CHAC2, CHAD, CHD1, CHD4, CHEK1, CHI3L2, CHL1, CHMP2A, CHMP4A, CHRAC1, CHRM2, CHRNA1, CHTF8, CHURC1, CIART, CIMAP1A, CIMAP1C, CIRBP, CISD1, CITED2, CLCNKB, CLDN17, CLEC11A, CLEC12A, CLEC1B, CLEC2A, CLEC4E, CLEC4G, CLEC4M, CLIC6, CLIP3, CLN5, CLPB, CLPS, CLRN2, CLSTN3, CLU, CMTM3, CNGB3, CNMD, CNOT9, CNPY3, CNR1, CNTLN, CNTN1, CNTNAP4, CNTNAP5, COA4, COA7, COL26A1, COL6A5, COL9A3, COLEC10, COLQ, COMMD3, COMMD6, COMMD9, COPA, COPS2, COX18, COX7A1, COX7B2, CPA5, CPED1, CPNE3, CPNE8, CPTP, CR1, CRABP2, CRACD, CRCP, CREM, CRIM1, CRIP3, CRYGA, CSF1R, CSF2, CSHL1, CSN2, CSRNP3, CSRP1, CST5, CSTA, CSTF2, CSTPP1, CTAGE1, CTBS, CTDP1, CTF1, CTPS1, CTRB2, CTSS, CUL3, CX3CR1, CXCL17, CXorf65, CYB561D1, CYB5D1, CYBA, CYLC1, CYP11B1, CYP2A7, CYP2B6, CYP2C8, CYP2D7, CYP3A43, CYP4A11, CYP51A1, CYTH4, DAAM1, DAB1, DAOA, DARS1, DAZAP2, DBNDD1, DBT, DCAF10, DCDC2B, DCN, DCP2, DCPS, DCTN4, DCX, DCXR, DDX42, DDX5, DDX53, DDX54, DDX55, DEFA4, DEFA5, DEFB109B, DEFB125, DEFB126, DEFB127, DEFB132, DEFB4B, DEPDC4, DGAT2L6, DHDDS, DHFR, DHODH, DHRS4, DHRS4L2, DHX29, DHX57, DIMT1, DIP2B, DKKL1, DLL3, DLX4, DMAC1, DMAC2, DMAC2L, DMKN, DMP1, DNA2, DNAAF1, DNAAF19, DNAJC3, DNASE2B, DNTTIP2, DOLPP1, DOP1B, DPF3, DPH2, DPP10, DPRX, DPYD, DRC1, DTL, DUSP21, DUSP29, DUT, DYNLRB1, DYNLT2, ECM1, ECM2, EDA2R, EDARADD, EDF1, EEF1E1, EEF2KMT, EFCAB5, EFHC1, EFNA4, EGFL7, EGR2, EIF1B, EIF2B5, EIF3E, EIF3F, EIF4A2, EIF4E, EIF4E3, EIF4EBP1, ELF2, ELP2, EMCN, ENDOU, ENKUR, ENPP6, ENSA, ENTPD1, EOMES, EPB41L1, EPC1, EPDR1, EPHA4, EPHB6, EPHX1, EPRS1, ERCC6L, EREG, ERICH5, ERMARD, ERV3-1, ESD, ESF1, ESRRG, ETHE1, EVI5L, EVPLL, EXOC6, EXOC7, EXOG, EXOSC1, EXOSC10, EXOSC5, EXOSC7, EXPH5, EYA3, F2, FAAH2, FABP2, FADS2, FAM110D, FAM13A, FAM163A, FAM187B, FAM209A, FAM209B, FAM86B2, FAM90A1, FANK1, FAS, FBLIM1, FBP1, FBXO17, FBXO34, FCER1G, FCER2, FCGBP, FCGR2A, FCGR3B, FCHO1, FCRL4, FCRL5, FDFT1, FDXR, FGD2, FGF1, FGFR2, FGG, FHIT, FITM2, FKBP5, FLAD1, FLYWCH2, FNBP4, FNTB, FOLR1, FOLR3, FOXA2, FOXD4L1, FOXS1, FPR1, FRAT2, FREM1, FRG1, FRMD3, FRS2, FUT6, FUT7, G0S2, G6PC2, GABPB2, GABRA1, GABRG1, GAD2, GALNT13, GALNT5, GARIN1A, GARIN3, GAS2L2, GBA1, GCA, GCC2, GCFC2, GCH1, GCM2, GCNT2, GDPD3, GEMIN2, GET3, GFAP, GGA1, GGA3, GGCT, GGCX, GGNBP2, GGTLC2, GH1, GHITM, GINS1, GINS2, GINS3, GJB5, GK5, GLE1, GLG1, GLMN, GLMP, GLOD4, GLRA1, GLYATL2, GLYCTK, GNA15, GNAT2, GNGT2, GNPAT, GNRH2, GOLGA6L7, GOLGA8M, GOLGA8N, GOLGA8O, GORASP1, GOT2, GPALPP1, GPATCH4, GPC6, GPER1, GPHA2, GPLD1, GPNMB, GPR137, GPR146, GPR152, GPR31, GPR32, GPRASP3, GPRC5C, GPX1, GRHL3, GRHPR, GRIA2, GRK1, GRM4, GRM5, GRXCR1, GRXCR2, GSN, GTF3A, GTF3C6, GTPBP4, GUCA1A, GUCA1B, GUCY1A1, GUCY2D, GUSB, GYS1, GZF1, GZMB, H1-2, H1-3, H1-5, H1-6, H2AC14, H2AC15, H2AC17, H2AC8, H2BC21, H3-4, H3C11, H3C13, H4C11, H4C12, H4C4, H4C7, HAGHL, HARS1, HAX1, HCN4, HDC, HDDC2, HEATR5A, HEATR6, HES2, HEY1, HFE, HIGD1C, HIKESHI, HMBS, HMCN1, HMGB4, HMGCS2, HNRNPCL3, HNRNPCL4, HOATZ, HOXA10, HOXB7, HOXC6, HOXD10, HPCAL1, HPS3, HPSE2, HRG, HS3ST5, HSD17B7, HSD3B1, HSP90B1, HSPB2, HTRA4, HYAL1, IARS1, ICA1L, ICAM2, ICAM4, IDH3B, IFIT1, IFNA10, IFNA16, IFNA21, IFNA4, IFNE, IFNGR1, IFNK, IFT27, IFT38, IGFALS, IGLL1, IGSF9B, IHH, IKBKE, IKZF3, IL15RA, IL17A, IL17RE, IL20RA, IL27, IL34, IL37, IMMT, IMP4, INAFM1, ING3, ING4, INKA2, INSC, INSL6, INTS2, IP6K3, IQSEC3, IRAG1, IREB2, IRF6, IRF7, IRX4, ISG15, ITGAX, ITGB2, ITIH3, ITLN1, IYD, IZUMO3, JADE2, JAKMIP3, JAML, JPH1, KALRN, KANK2, KANSL3, KATNAL1, KBTBD3, KCNA10, KCNC3, KCNE1, KCNG4, KCNIP4, KCNJ1, KCNJ15, KCNJ18, KCNK18, KCNK2, KCNMB1, KCTD10, KIF2B, KIF2C, KIF6, KIR2DL1, KIR2DL3, KISS1, KLF11, KLF17, KLHDC3, KLHDC8B, KLHL41, KLHL7, KLK10, KLK3, KLK6, KLRC2, KMT2C, KPLCE, KPNA2, KRT18, KRT33A, KRT39, KRT72, KRT73, KRT8, KRT84, KRTAP1-3, KRTAP1-5, KRTAP10-1, KRTAP10-2, KRTAP10-4, KRTAP10-6, KRTAP13-1, KRTAP13-4, KRTAP17-1, KRTAP19-2, KRTAP19-5, KRTAP19-6, KRTAP2-4, KRTAP20-3, KRTAP21-2, KRTAP22-1, KRTAP4-8, KRTAP5-10, KRTAP5-6, KRTAP5-8, KSR2, L2HGDH, L3MBTL2, LAIR2, LAMA3, LAPTM4B, LARP7, LARS2, LAX1, LCA5L, LCE4A, LCK, LCN10, LCN9, LDB1, LDB3, LDHAL6B, LEO1, LGALS2, LHFPL3, LIAS, LIG3, LILRA1, LILRA5, LILRA6, LILRB1, LIMS2, LIPI, LIPN, LMF1, LMNB1, LMOD3, LMTK1, LONRF2, LRMDA, LRRC1, LRRC31, LRRC36, LRRC43, LRRC57, LRRC74A, LRRK2, LRTM1, LSMEM2, LTBP1, LXN, LY86, LYLDT1, LYSMD1, LZTS1, MAB21L4, MAD2L1, MAD2L1BP, MAGI3, MAGOHB, MAMSTR, MAP1LC3C, MAP2K5, MAP4K4, MAPK15, MASP1, MB, MC5R, MCM3, MCM8, MCOLN2, MCRS1, MCTP2, MDGA2, MDH1B, MDP1, ME3, MEA1, MED19, MED23, MED30, MED8, MEI1, MEOX2, MEPE, METAP1D, METTL21C, METTL2A, METTL2B, MFAP2, MGAT1, MGST1, MGST2, MIA, MICAL2, MICOS10, MICU2, MIF, MINDY1, MINDY3, MINDY4, MINPP1, MIS18A, MISP, MKKS, MLC1, MLF2, MMP10, MMP14, MMP16, MMP7, MMS19, MNAT1, MOB2, MOCOS, MOK, MON1B, MORC1, MORN5, MPG, MPHOSPH10, MPHOSPH8, MPPED2, MRGBP, MRPL1, MRPL2, MRPL27, MRPL39, MRPL45, MRPL49, MRPL9, MRPS10, MRPS12, MRPS18A, MRPS22, MRPS25, MRPS30, MRPS31, MRPS35, MRPS9, MS4A12, MSGN1, MST1, MSTO1, MT1A, MT1E, MT1X, MT2A, MTAP, MTF2, MTFR1, MTLN, MTNAP1, MTPAP, MUC13, MUC20, MUC3A, MUL1, MVP, MX1, MXRA7, MYBPC1, MYCT1, MYG1, MYH11, MYH6, MYL12B, MYL5, MZF1, NAA11, NACA2, NAIF1, NANP, NARF, NAV3, NBEA, NBPF1, NBPF10, NBPF3, NBPF8, NCDN, NCKIPSD, NDUFA3, NDUFA5, NDUFA6, NDUFB10, NDUFB2, NDUFV2, NECAP2, NEGR1, NEIL2, NEIL3, NEK1, NEUROD4, NFKBIB, NFYC, NGRN, NHLH1, NHLH2, NIPAL1, NIPSNAP1, NIT1, NKX2-1, NKX6-3, NLRP11, NLRP14, NLRP5, NMT1, NOC2L, NOC3L, NOL12, NOLC1, NOP10, NOP53, NOS1, NOS2, NOX4, NPHP1, NPHP3, NPHS1, NPM3, NQO1, NR1I2, NR2F1, NR2F2, NRAS, NRBP1, NSMCE1, NSMCE3, NT5C1A, NTS, NUDC, NUDT10, NUDT21, NUDT6, NUFIP2, NUP160, NUP205, NUP210L, NUP42, NUP43, NUP50, NUP54, NUSAP1, OAT, OBP2B, ODAD2, ODAM, ODF2, OGFR, OLFML2B, OMA1, OMP, ONECUT1, OPN1SW, OPN5, OR10A4, OR10AD1, OR10G7, OR10G9, OR10R2, OR10V1, OR10X1, OR11H4, OR14C36, OR1A2, OR1D4, OR1E1, OR1G1, OR1J1, OR1N1, OR1N2, OR2A14, OR2B6, OR2C1, OR2G2, OR2M4, OR2T11, OR2T27, OR2T3, OR2T33, OR2T4, OR4A16, OR4B1, OR4C13, OR4C45, OR4D9, OR4F15, OR4K17, OR4X1, OR51A7, OR51B6, OR51I1, OR51I2, OR52E8, OR52I2, OR52M1, OR52N5, OR56A1, OR56B4, OR5B21, OR5I1, OR5K1, OR5K2, OR5M1, OR5M8, OR5P2, OR5T2, OR5T3, OR5W2, OR6K2, OR6N2, OR6Q1, OR6S1, OR7A5, OR7E24, OR7G3, OR8D1, OR8D2, OR8H1, OR8K1, OR9G1, OR9G4, OR9I1, OSBPL7, OSCP1, OSGIN2, OTOA, OTOR, OVGP1, OXA1L, OXLD1, P2RX5, P3H1, PAGE5, PANK2, PANK4, PAPOLA, PAPSS1, PARP9, PCDH11X, PCDHA5, PCDHA7, PCDHB11, PCDHB7, PCDHGA12, PCDHGB4, PCDHGC3, PCDHGC4, PCED1A, PCLAF, PCNA, PCNP, PCNT, PCOLCE, PCP4, PCYT1B, PDCD10, PDCD6, PDCD6IP, PDCL2, PDE1C, PDE2A, PDE3A, PDE4A, PDE4D, PDE4DIP, PDE6G, PDIA2, PDK2, PDLIM2, PDP2, PEBP1, PECAM1, PEX1, PEX14, PEX26, PEX5, PF4V1, PGAM4, PGAP1, PGAP2, PGAP3, PGGT1B, PGK1, PGM1, PGPEP1L, PGS1, PHACTR3, PHACTR4, PHAX, PHETA2, PHLDB2, PI16, PI3, PIGF, PIGH, PIK3IP1, PIK3R1, PIP4K2C, PIRT, PITPNB, PIWIL1, PKD1L3, PKIB, PKLR, PLA2G2C, PLA2G2E, PLAUR, PLCH1, PLEC, PLEKHN1, PLG, PLLP, PLP2, PLRG1, PLS3, PLSCR5, PM20D1, PMAIP1, PMP2, PMP22, PMPCA, PNLIPRP3, PNN, PNPLA7, PNRC1, PODN, POLDIP3, POLG2, POLR1B, POLR1C, POLR2C, POLR2J2, POLR2J3, POLR3A, POLR3B, POLR3F, POM121L2, POMGNT2, POP1, POP5, POTEG, POU1F1, POU5F1B, PPA2, PPIA, PPID, PPIL6, PPME1, PPP1R15B, PPP1R21, PPP1R3C, PPP1R3G, PPP1R9A, PPP2R1B, PPP4R2, PPWD1, PRAMEF1, PRAMEF4, PRB2, PRDM12, PRDM2, PRDX5, PRELID2, PRH2, PRKAG2, PRKAR1A, PRKG2, PRKRIP1, PRM1, PRMT1, PRR15L, PRR21, PRR27, PRR30, PRR5L, PRR7, PRRG2, PRSS1, PRSS12, PRSS16, PRSS3, PRSS57, PRUNE1, PSG1, PSG11, PSG3, PSG4, PSG5, PSMA2, PSMC4, PSMC5, PSMD7, PSMD9, PTCHD3, PTDSS1, PTGDR, PTGES3, PTH2R, PTK6, PTPDC1, PTPN1, PTPN23, PTPN7, PTPRA, PTPRB, PTPRCAP, PUS10, PXDNL, PXMP4, PYGL, PZP, QRSL1, RAB17, RAB3C, RAB3IL1, RAB3IP, RAB40AL, RAB6B, RAB8B, RABEPK, RABGGTB, RABIF, RACK1, RAD18, RAD51AP1, RAD51AP2, RAD54B, RAET1E, RAET1G, RANBP1, RANBP2, RAPGEF6, RARS2, RASA1, RASAL1, RASD2, RASSF8, RBBP6, RBBP9, RBM24, RBM7, RBM8A, RBMS3, RBMXL2, RBP7, RBX1, RC3H1, RCVRN, RDH11, REC114, RETREG1, RFPL2, RFPL3, RFT1, RFX3, RFX8, RGP1, RGPD1, RGPD2, RGPD4, RGS14, RGS16, RGS2, RGS3, RGS9, RHOBTB2, RHOV, RIBC1, RIC3, RINT1, RIOK1, RIOK2, RIPK1, RIPK3, RIPK4, RIPPLY1, RIT2, RLN1, RMDN3, RNASE11, RNASE7, RNF145, RNF166, RNF17, RNF34, RNF38, ROPN1L, RPH3AL, RPL10, RPL10A, RPL10L, RPL14, RPL27A, RPL30, RPL37, RPL37A, RPL41, RPL5, RPL9, RPLP1, RPP30, RPRD1A, RPS15A, RPS29, RPS3A, RRP15, RSBN1L, RSL24D1, RTBDN, RTN4IP1, RTRAF, RUFY3, RUVBL2, SAP18, SATB1, SAXO2, SCART1, SCGB1A1, SCGB1D1, SCGB2A1, SCGB3A2, SCN2A, SCP2, SCP2D1, SCRG1, SDAD1, SDHA, SDHB, SDHC, SEC11C, SEC13, SEC14L2, SEC14L3, SEC23IP, SEC61B, SEMA3A, SEMA3E, SEMA4A, SEMA5B, SEMA6D, SEMG2, SEPTIN9, SERINC2, SERINC3, SERPINA10, SERPINA2, SERPINA4, SERPINA9, SERPINB11, SERPINB2, SERPINB4, SERPING1, SFR1, SGCA, SH2D2A, SH3BGRL2, SH3D19, SHBG, SHCBP1L, SHMT2, SIGLEC12, SIGLEC6, SIGLEC8, SIGLECL1, SIRAL1, SKAP1, SKOR1, SLAMF6, SLC12A3, SLC12A8, SLC12A9, SLC13A5, SLC16A2, SLC17A6, SLC18B1, SLC22A25, SLC22A6, SLC22A9, SLC24A1, SLC25A25, SLC25A32, SLC2A11, SLC30A5, SLC35D1, SLC35D4, SLC35F5, SLC35G2, SLC36A4, SLC38A6, SLC39A4, SLC39A5, SLC3A2, SLC45A4, SLC50A1, SLC5A10, SLC67A1, SLC6A12, SLC6A19, SLC7A2, SLC7A7, SLC8A1, SLIRP, SLN, SMAD7, SMARCD3, SMG6, SMG8, SMG9, SMIM3, SMIM30, SMIM7, SMIM8, SMPDL3B, SMU1, SMYD1, SMYD5, SNAP47, SNF8, SNRNP25, SNRNP48, SNRPB, SNRPC, SNRPG, SNURF, SNX1, SNX21, SOHLH1, SORD, SOX5, SP100, SP6, SPA17, SPACA1, SPANXC, SPANXN2, SPATA13, SPATA21, SPATA31A1, SPATA31D1, SPATA31G1, SPATA33, SPATS2L, SPCS3, SPDEF, SPINK1, SPINK2, SPINK4, SPINK5, SPMAP1, SPRYD4, SPSB3, SPTB, SRARP, SREK1IP1, SRP19, SRP54, SRP9, SRPK2, SRR, SRSF1, SSPN, STAB1, STARD6, STC1, STK11IP, STK31, STK32B, STKLD1, STOML1, STX12, STXBP3, STXBP6, SULT1A1, SULT1A2, SULT2B1, SUPT20H, SUPT4H1, SWI5, SWSAP1, SYBU, SYN3, SYNM, SYPL1, SYT11, SYT12, SYVN1, TACR2, TAF1, TAF13, TAF1B, TAF3, TAF9B, TAGLN2, TANGO2, TAS2R31, TAS2R40, TAS2R46, TAS2R5, TAS2R50, TAS2R7, TASOR, TATDN1, TATDN3, TBC1D15, TBC1D2, TBC1D3C, TBCK, TBPL2, TBR1, TBX10, TCAF1, TCAP, TCF12, TCF25, TCF3, TCIRG1, TCL1B, TCOF1, TDRD5, TECTB, TEN1, TENM3, TERF2IP, TEX29, TEX35, TFAM, TFAP2A, TFF2, TFG, TGM1, TGM6, TH, THBS2, THG1L, THOC1, THUMPD2, TIE1, TIMCC, TIMM8A, TIPIN, TJP2, TK1, TLE2, TLN2, TLR1, TLR10, TLR6, TM4SF18, TM9SF2, TMC3, TMED1, TMEM125, TMEM169, TMEM176B, TMEM178A, TMEM192, TMEM207, TMEM231, TMEM245, TMEM258, TMEM51, TMEM53, TMEM81, TMEM98, TMIGD2, TMPRSS2, TMT1B, TNFRSF18, TNFRSF25, TNFSF10, TNFSF15, TNFSF18, TNIP2, TNIP3, TNNI3, TNNT1, TNS2, TOGARAM2, TP53AIP1, TPCN2, TPD52L1, TPM2, TPP1, TPTE, TRAF5, TRAPPC12, TRAPPC2L, TRAPPC4, TRARG1, TREML4, TRIB1, TRIM16, TRIM2, TRIM3, TRIM34, TRIM58, TRIM63, TRIML1, TRMO, TRMT11, TRMT13, TRNAU1AP, TRPC6, TRPM7, TRPT1, TRPV4, TRUB1, TRUB2, TSG101, TSHB, TSLIG3C, TSPAN10, TSPAN15, TSPAN31, TSPY4, TSPYL4, TSPYL6, TTC4, TTF2, TTI2, TTLL10, TUBA3D, TUBAL3, TUBB4B, TUBB8, TUBG1, TVP23B, TXLNB, TXNRD2, TYROBP, TYW1, TYW3, UBAC2, UBAP2, UBE2L3, UBE2V1, UBXN7, UCHL1, UCP1, UEVLD, UGDH, UGP2, UHMK1, UHRF1, ULBP1, ULBP2, ULBP3, UMODL1, UNC13C, UNG, UPB1, UPF3B, UPK1B, UQCRB, UROS, USH1C, USP17L11, USP17L17, USP17L7, USP17L8, USP32, UTP23, UTS2R, UVRAG, VAMP3, VAT1L, VIPAS39, VMA22, VMAC, VN1R2, VN1R4, VNN2, VPREB1, VPREB3, VPS26A, VPS53, VSNL1, VWDE, WASHC1, WASHC2C, WBP2, WDR11, WDR37, WDR38, WDR4, WDR90, WNT16, WT1, XAF1, XCL1, XPNPEP2, XPR1, XRCC6, XRN1, YAE1, YAP1, YIPF1, ZBED8, ZBP1, ZC2HC1A, ZC2HC1B, ZC2HC1C, ZC3H10, ZC3H13, ZC3H14, ZDHHC11, ZDHHC16, ZFP30, ZNF100, ZNF106, ZNF107, ZNF132, ZNF155, ZNF175, ZNF189, ZNF211, ZNF226, ZNF234, ZNF239, ZNF267, ZNF274, ZNF304, ZNF331, ZNF34, ZNF365, ZNF37A, ZNF398, ZNF415, ZNF429, ZNF43, ZNF440, ZNF443, ZNF468, ZNF490, ZNF492, ZNF500, ZNF526, ZNF530, ZNF534, ZNF550, ZNF563, ZNF565, ZNF567, ZNF669, ZNF671, ZNF687, ZNF69, ZNF695, ZNF700, ZNF701, ZNF717, ZNF728, ZNF730, ZNF735, ZNF736, ZNF738, ZNF763, ZNF765, ZNF79, ZNF827, ZNF90, ZNG1A, ZP1, ZP3, ZSCAN23, ZSCAN32, ZSCAN5B
Column: srep30716-s4.xls-CEU-only-Unnamed_1
Caption: Supplementary Table 4

Genes (137): AGAP5, ANKRA2, ANKRD30BL, ATP5MG, BAGE, C10orf62, C1orf174, C3orf18, CASP4, CCN5, CFAP418, CFI, CHGB, CHL1, CHMP4C, CNTN1, COXFA4, CRIPT, CRLF3, CYP2B6, CYP4A11, CYP4A22, DEGS2, DNAI3, EIF4E, EPHA10, ERAP2, ERCC6L, ERICH6, ETHE1, FPR3, GAB4, GARIN3, GBGT1, GJB3, GNB5, GORASP1, GTPBP10, H2AC11, HAS1, HDIP1, HES2, HJURP, HPSE2, HS6ST3, HSPBAP1, IZUMO1, KRTAP4-3, KRTAP4-6, LCTL, LGALS7B, LRRC46, LYSMD1, MACROD2, MAPK11, MASP1, MBL2, MED25, METAP2, MIA, MIS12, MOV10L1, MROH7, MTX2, MYADM, NBPF8, NEDD8, NEK6, NPDC1, NUTM2G, OPCML, OR51G1, OR56A4, OR6C75, OR8B4, OVGP1, P3H2, PARP2, PDZRN3, PGLYRP2, PIP5K1A, PNCK, POP1, POTEG, PPP1R21, PRAMEF1, PRKACA, PSMD1, RBPMS, RGMA, RGS10, RNF212, RPP30, RPS25, RPUSD4, RRP1, SAYSD1, SCRN1, SEMA3A, SEMG2, SERBP1, SH3YL1, SIRPA, SIRT2, SLC35B2, SPIC, SPTB, STK33, STON2, SUMF1, TAS2R30, TES, TLR8, TMEM176B, TP53I3, TPCN1, TRIML2, TRMT5, TTC22, U2AF2, UBE4A, UBTF, UGT2B7, UHRF1, USP17L17, UTP18, UXT, VNN2, WFDC2, XAGE3, XPO4, ZCCHC4, ZNF138, ZNF160, ZNF266, ZNF391, ZNF721
Column: srep30716-s4.xls-Shared-Unnamed_1
Caption: Supplementary Table 4

Genes (188): AKR1C3, ANAPC13, ANKRD30BL, ARHGAP15, ARL5B, ARPC2, ATF4, ATP5MC1, BBS1, BCKDHA, BKGD, BTN2A2, C11orf58, C6orf89, C8orf48, CACYBP, CALCB, CAT, CCDC163, CCDC183, CCDC28A, CCDC50, CCN5, CD3G, CD40, CD52, CELF2, CEP63, CHRND, CISD1, CISD2, CLCNKB, CLDN2, CLRN2, COL6A5, CPNE3, CRIP1, CROCC, CYLC2, CYP27A1, CYP2E1, CYP4F8, DCSTAMP, DEPDC5, DHX57, DLX4, DMRTA1, DNALI1, EAF1, EDARADD, EMP1, ENO3, ERAP2, EXOSC8, FAM53C, FMO2, FOXN1, GALNTL5, GEMIN2, GGA3, GIPR, GLYATL3, GNG2, GNLY, GOSR2, GPC6, GPR78, GPRIN2, GRAMD2B, GRIA2, GUCY2D, HHAT, HLA-A, HMGXB3, HSBP1, HSP90B1, IFNAR1, ING3, ISG15, KBTBD8, KHK, KIF26B, KIF2B, KRTAP10-7, KRTAP9-4, KRTAP9-9, LDB3, LHX4, LRMDA, LY6K, MC3R, MED17, METTL6, MFF, MICB, MORN2, MPG, MRPL52, MRPS7, MSMB, MYG1, NCAM1, NDUFA1, NDUFA3, NDUFB2, NDUFS5, NEUROD4, NFKB1, NMD3, NMS, OCM, OMP, OR10H2, OR13F1, OR1N2, OR2W3, OR4C16, OR8K1, OS9, PCDHB2, PGR, PIN4, PNLIPRP2, PNLIPRP3, PNO1, PRDM9, PRMT7, PSMB4, PSMC5, RAD17, RBMS3, RELCH, RGS1, RHOBTB2, RIOK1, RIOK3, RNF113A, RPEL1, RPL27, RRM2, RXFP1, SERINC1, SERPINB13, SH2D6, SLC39A5, SLC6A18, SLIRP, SMLR1, SPATA3, TAF1A, TAF1D, TASOR2, TCEAL4, TCF19, TCF21, TCL1B, TIGD6, TIPARP, TPBG, TRAPPC4, TREML4, TRMT10B, TSPAN10, TTF2, TYW3, UBE2I, UBXN8, UNC79, UQCRQ, USP38, UTP25, VARS1, VIT, WDR97, ZDHHC6, ZMYM1, ZNF141, ZNF174, ZNF175, ZNF189, ZNF215, ZNF365, ZNF407, ZNF444, ZNF589, ZNF701, ZP1, ZSCAN32
Column: srep30716-s1.xls-TBN_variants-Unnamed_1
Caption: Supplementary Table 1

Genes (51): ACOT13, BBS1, C10orf90, CCDC180, CHCHD2, COA6, FAT2, FRG2B, GPNMB, GTPBP10, H2AC4, H3-4, H4C1, H4C8, IFIT1B, ING3, KRTAP5-10, LDB3, LRIT2, MED22, MMP8, MRPS10, NAALAD2, NDUFS4, NIBAN2, NUP35, OPN5, OR1N1, OR2AE1, OR2AG2, OR2T29, OR2T5, OR2T6, OR2T8, OR5H1, OR5H15, OR8J1, PCDHA3, PCDHA5, PNO1, RAET1L, RCAN3, RGR, RGS3, RHO, SLC15A2, TEDDM1, TYW2, UGT1A3, UGT2B17, VNN1
Column: srep30716-s5.xls-YRI-only-Unnamed_1
Caption: Supplementary Table 5

Genes (108): ALOX15, ANXA13, ASB11, ASIC5, AVPR2, BBS5, BCKDHA, BSDC1, BST2, CACNA1D, CATSPERT, CCL22, CCL4, CD163L1, CDH20, CDRT15, CSNK2A3, CYP2A6, DBT, DNAH5, DYNLRB2, FCGR3B, FRG2B, FRMD1, GZMH, HELB, HMGN3, HNRNPCL3, IPO9, ISG15, KHDC4, KLRC2, KLRC3, KLRD1, KRT36, KRTAP10-8, KRTAP22-1, KRTAP4-1, KRTAP4-2, LGALS13, LGALS9C, LRRC52, MAPK8, MC3R, MED21, MRPL18, MRPL52, MT1G, MYG1, NAXE, NDUFA3, NGDN, NVL, NXNL1, OR10G7, OR10H3, OR10J1, OR11L1, OR14A16, OR1A1, OR1L6, OR1Q1, OR2C1, OR2T12, OR4A5, OR4C3, OR51B2, OR5AU1, OR5B2, OR5P3, OR6C4, OR8B3, PCDHB2, PFDN5, PIN4, PNLIPRP3, POLR3F, PON1, PROZ, PSG11, PSMB3, PTGDS, PYGO1, RBBP9, RIPK1, RNASE10, RPL23, RPSA, SCN1A, SCN2A, SLC10A6, SLC35D4, SLIRP, SNRPD2, SON, TAS2R20, TAS2R50, TEX9, TRAPPC6A, TTF2, TUBA3C, UFM1, ZFTRAF1, ZNF107, ZNF626, ZNF675, ZNF682, ZP1
Column: srep30716-s5.xls-CEU-only-Unnamed_1
Caption: Supplementary Table 5

Genes (42): ADH6, ANXA13, ATF6, C11orf58, C5orf22, CEP97, CRYAB, CRYZ, CYP2E1, DDX21, DGUOK, ENPP3, FAM13C, FAT2, FRG2B, GCM2, GPR52, KCNN3, LCE4A, MED10, MEPE, MSMB, NIBAN2, OR10Q1, OR2W3, OR4B1, OR4C3, OR4X2, OR52D1, OR5D18, OR5W2, OR8H3, OR8I2, PLB1, RGS1, RIOK2, RPL11, RPS25, TCIM, ZFTRAF1, ZNF141, ZNF408
Column: srep30716-s5.xls-Shared-Unnamed_1
Caption: Supplementary Table 5

Genes (31): ATP5MC1, BBS1, BTN2A2, CACYBP, CD52, FAM53C, GPR78, HHAT, HOXC9, IFNAR1, LDB3, MRPL52, NCAM1, NDUFB2, NEUROD4, PCDHB2, RGS1, RPSA2, TAF1A, TBPL1, TIPARP, TREML4, TRMT10B, TTF2, TYW3, UBXN8, UMPS, USP38, ZMYM1, ZNF215, ZNF701
Column: srep30716-s2.xls-Sheet1-Unnamed_5
Caption: Supplementary Table 2

Paper: PMC4964598
